Paper: PMC4464891
Gene lists read by software from the paper's tables and supplementary files (Rummagene). Names were converted to human gene symbols, whatever the organism studied; row order is not kept.

Column: pone.0127141.s010.xlsx-ABCA1-Unnamed_3
Caption: PCR and genotyping results for autosomal markers.(XLSX)  Click here for additional data file
Genes (6): ABCA1, ABCA2, ABCA3, ABCA4, ABCA5, ABCA6
